Paper: PMC3699329
Source: Rummagene, which extracts columns of genes from supplementary tables. Genes are given as human symbols even where the study used another organism, and not in the table's order.

Column: v1.xml-Table_1-Abb_Name
Genes (55): ACAA1, ACAA2, ACTG1, AHCY, AKR1A1, AKR1B1, ALB, ALDH6A1, ALDOB, ASS1, ATP5F1A, ATP5F1B, BDH2, CA2, CALB1, CALR, CAPZA1, CBR1, CBR3, COPE, COX5A, CRYAB, CRYL1, DAO, ECH1, ECHS1, EEF1D, ENO1, ETFA, ETFB, GAPDH, GNPDA1, GPD1, GPX1, HGD, HIBADH, KCTD12, KHK, KHSRP, LDHB, MDH2, MPST, NDUFS1, NME1, OXCT1, PARK7, PDHB, PGK1, PHB1, PPP1CA, PRDX1, PSMA6, SOD1, TF, VDAC2
